Source: Rummagene, which extracts columns of genes from supplementary tables. Genes are given as human symbols even where the study used another organism, and not in the table's order.

Genes (7): AGER, CHRNA3, FAM13A, HHIP, MMP12, RIN3, TGFB2
Column: v1.xml-TABLE_V-Gene

Paper: PMC5267575
